Paper: PMC12849138
Source: Rummagene, which extracts columns of genes from supplementary tables. Genes are given as human symbols even where the study used another organism, and not in the table's order.

Column: 12917_2025_5270_MOESM2_ESM.xlsx-Tabelle1-Gene
Genes (54): ABCC2 ABCD3 ACOX1 ALB CAT CP CRP CYP11A1 CYP19A1 CYP1A2 CYP1B1 CYP24A1 CYP26A1 CYP26B1 CYP26C1 CYP27A1 CYP27B1 CYP2E1 CYP2F1 CYP2R1 CYP2U1 CYP2W1 CYP46A1 CYP4B1 CYP4F22 CYP4V2 CYP51A1 CYP7B1 CYP8B1 EHHADH GPX1 GPX4 GSS GSTA1 GYS2 HMBS HP NFE2L2 NQO1 OGG1 PPARA PRDX4 SCD SULT1A3 SULT1B1 SULT1C2 SULT1C4 SULT1E1 SULT2A1 SULT2B1 SULT4A1 SULT6B1 TOP2B TP53

Column: 12917_2025_5270_MOESM2_ESM.xlsx-backup-Gene
Genes (52): ABCC2 ABCD3 ACOX1 ALB CAT CP CRP CYP11A1 CYP19A1 CYP1A2 CYP1B1 CYP24A1 CYP26A1 CYP26B1 CYP26C1 CYP27A1 CYP27B1 CYP2E1 CYP2F1 CYP2R1 CYP2U1 CYP2W1 CYP46A1 CYP4B1 CYP4F22 CYP4V2 CYP51A1 CYP7B1 CYP8B1 EHHADH GPX1 GPX4 GSS GSTA1 GYS2 HP NFE2L2 NQO1 OGG1 PPARA PRDX4 SCD SULT1A3 SULT1B1 SULT1C2 SULT1C4 SULT1E1 SULT2A1 SULT2B1 SULT4A1 SULT6B1 TP53
